Paper: PMC6936061
Gene lists read by software from the paper's tables and supplementary files (Rummagene). Names were converted to human gene symbols, whatever the organism studied; row order is not kept.

Column: 12920_2019_Article_582.nxml--Gene
Caption: genes, which are more than DriverNet, MUFFINN-DNMax and MUFFINN-DNSum. Although MUFFINN-DNMax found 3 and **2**  The top10 candidate driver genes in BRCAYWHAGTP53CREBBPATXN1EP300RB1ESR1UBQLN4SMAD9CTNNB1
Genes (10): ATXN1, CREBBP, CTNNB1, EP300, ESR1, RB1, SMAD9, TP53, UBQLN4, YWHAG
